Paper: PMC9289209
Gene lists read by software from the paper's tables and supplementary files (Rummagene). Names were converted to human gene symbols, whatever the organism studied; row order is not kept.

Column: Table_4.XLSX-Sheet-Unnamed_5
Caption: By using the raw data from the GSE7**4**  Click here for additional data file
Genes (95): MYH11 ALG8 STAT3 PFKL ZBTB16 TBK1 SLC13A3 GLS2 TICAM1 TAL2 SLC25A6 NPM1 PYGL IRF3 CBFB RARA HMBS LMO1 COX7A2 TAL1 KIT PHKA2 RINT1 SET LPIN1 TRMU DNAJB11 PRKCSH CPT2 GYS2 MLLT10 SEC63 MME FMO4 LARS1 UNC93B1 RAP1GDS1 ACSL6 RANBP2 GNB1 PHKB LPP ALAD CPT1A TERT GFER NUP214 CDH17 RBM15 PKLR NUMA1 GATA2 IRF1 NBN HADHA TRAF3 APOB PICALM PAX5 PHKG2 BCR LEAP2 TLR3 ALDH2 DNMT3A FABP1 ALPL CREBBP LYL1 LMO2 CEBPA STAR MARS1 ETV6 SH3GL1 RNASE2 DEK FLT3 MYB AGXT KRAS FMO1 ARG1 BAALC RUNX1 STAT5B CHIC2 NINJ2 HLA-B PML JAK2 LRP5 NBAS MRTFA BAX

Column: Table_3.XLSX-GeneCards-SearchResults-Gene_Symbol
Caption: addition, the ALI-related 284 targets were predicted using the GeneCards and OMIM online databases (**Supplementary Tables 3**)  Click here for additional data file
Genes (91): MAPK14 SLC26A1 GC CYP3A4 CXCL5 CD44 AIFM1 GABPB1 GADD45A KRT19 GLUL SPTBN2 MAPK9 SLC17A5 BCL2L1 CYP1A2 F8 NR0B1 PINK1 CYP2C19 SLC7A11 NMI ATP5IF1 DFFB CCL27 EIF2S1 DNAJC15 ANXA5 NR1I2 TERT OSMR CCL5 STAR MPRIP IFI35 SERPINA1 NFE2L2 GPT LMNB1 TALDO1 REG3A KRT18 GSS BHMT2 ABCB1 NOS2 CCND1 HMGB1 CYCS AFP CTNNB1 CYP2E1 PRKN SORD THPO CD163 S100A12 F5 MCL1 SDHB BRAF AGER ABCC5 GABPA MYC BCL2 DFFA ABCC1 DNASE1L3 ABCC3 MLXIP ABCG2 FASLG NR1I3 HGF ABCC4 NCOA6 UGT1A1 F2 PTPN1 BAX TNF PGR IL11 NCOA1 SIRT2 AHR MAPK8 SLC13A1 ENDOG TP53

Column: fmed-09-697644.nxml--Gene
Caption: were considered potential hub genes related to the preventative effects of AR against ALI (**Table 2**)  The potential hub genes of Astragali Radix (AR) against acetaminophen-induced liver injury (ALI)ABCG2ADH1BADH1CAHRAKR1C3BAXBCL2BCL2L1CCND1CHRM2CHUKCOL1A1CTSDCXCL2CXCL8CYP1A2CYP3A4DIO1E2F1E2F2F7FOSICAM1IRF1LYZMAOBMAPK14MAPK8MYCNCF1NCOA1NCOA2ND6NFE2L2NFKBIANOS2NR1I2NR1I3ODC1PGRPON1PPARDSELESLPISOD1SPP1STAT1TOP1TOP2A
Genes (49): CYP3A4 FOS NFKBIA CHUK TOP1 CXCL2 MT-ND6 SOD1 BAX BCL2 LYZ NCF1 MAPK8 STAT1 SPP1 ADH1B DIO1 COL1A1 MAPK14 TOP2A SLPI ADH1C MYC PGR CYP1A2 AHR BCL2L1 AKR1C3 IRF1 ABCG2 F7 ICAM1 CCND1 NCOA2 CTSD ODC1 NFE2L2 NOS2 PON1 PPARD E2F1 NCOA1 E2F2 SELE NR1I3 NR1I2 CHRM2 CXCL8 MAOB
